Paper: PMC6023175
Gene lists read by software from the paper's tables and supplementary files (Rummagene). Names were converted to human gene symbols, whatever the organism studied; row order is not kept.

Column: pone.0199679.s008.docx-0-Target
Caption: a 70 μm cell strainer, washed twice with PBS and labelled with the antibodies (**S4 Table**)  Primary antibody list.(DOCX)  Click here for additional data file
Genes (8): PTPRC, CASP3, DPP4, PECAM1, CDH1, ACTA1, LRIG1, DLK1
